Paper: PMC3176767
Gene lists read by software from the paper's tables and supplementary files (Rummagene). Names were converted to human gene symbols, whatever the organism studied; row order is not kept.

Column: pone.0024710.s001.docx-0-Unnamed_0
Caption: <1% for each SNP. Genotype counts in the two study populations are shown in **Table S1**  Genotype distributions in the UKADS and DGP study populations. (DOCX)  Click here for additional data file
Genes (15): ADCY5, ADRA2A, C2CD4B, CRY2, FADS1, G6PC2, GCK, GCKR, GLIS3, MADD, MTNR1B, PROX1, SLC2A2, SLC30A8, TCF7L2
